Source: Rummagene, which extracts columns of genes from supplementary tables. Genes are given as human symbols even where the study used another organism, and not in the table's order.

Genes (128): ABCG2, ACTN3, AHI1, ALDH5A1, ASCL2, ATP6V1C1, ATRN, AXL, BFAR, BMPR2, BOLA2B, BOLL, BORCS8-MEF2B, C1QC, CAAP1, CAMK2B, CASR, CAV2, CBFA2T2, CCL13, CCL23, CD164, CD4, CD68, CITED1, CLOCK, CNOT9, COPS4, CRIPT, CUL7, DLG5, FOXL2, GAB2, IP6K1, IPO11, IRS2, KDM5A, LAX1, LLPH, LOXL3, LSM2, MAFG, MAGOHB, MAP1LC3A, MAPKAPK3, MEF2C, MIB1, MID1, MIDN, MLXIPL, MMP8, MNAT1, MST1, MUC6, MYO5A, NDUFS3, NEUROD1, NFKBIA, NIBAN2, NKX2-1, NOTCH1, NOX4, NPC1, NPPB, NPTX2, NRXN1, NSD1, OPRM1, OR8J2, PAK1, PAQR8, PCBP4, PCDHGC5, PDGFA, PEX13, PHF6, PIAS4, PIRT, PLOD3, PMFBP1, POLR3D, PRKCI, PRKDC, PROK1, PRUNE1, PSMB4, PSRC1, PTAFR, PTPN11, RAB29, RAB9B, RAD23A, RB1, RDX, ROCK2, ROR1, RPL10A, SCIN, SEC16A, SGCD, SHARPIN, SLC12A6, SLC8A1, SLC8A3, SLPI, SMYD3, SOD1, SOX11, SOX4, SPINT1, SRPRA, THY1, TRPM1, TSC1, TSPY4, TUBG1, UIMC1, USP17L5, VCP, VEGFA, VIM, WEE2, WNT4, WRNIP1, XDH, YOD1, ZEB1, ZYX
Column: bt-30-1-98-supple2.xlsx-GO_BP-Unnamed_884

Genes (126): ADCY10, AIFM1, ASGR2, ATAD5, ATP6V1E1, BAIAP3, BARD1, BBS4, BRCA1, BRMS1L, BTG1, C15orf62, C1R, CARD11, CASR, CAT, CAV3, CCL24, CCNG2, CD36, CD83, CMTM6, COLEC11, CSMD1, DACT1, DDR1, DRGX, EIF2AK3, FA2H, FOXO4, GHRL, GINS4, GPR174, GSTO1, HAMP, HERC1, HS6ST2, IL22, KCNE2, KIRREL3, LANCL2, LRRC4B, LYNX1, MAK, MAP3K3, MEF2C, MFN2, MIF, MMP9, MPP2, MRNIP, MST1R, MSX2, MUC7, MYO6, NBR1, NDE1, NEDD4, NEURL1, NF1, NGF, NMUR2, NOG, NOTCH2, NPR1, NPY1R, NR1H4, NR2E1, ODF2, PCDHGC4, PDGFB, PDZD11, PIAS1, PLPPR4, POMC, PRDX1, PRKD1, PRPF38B, PSMB5, PSMD1, PSMD6, PTK7, RAD23B, RBL1, RDX, RELA, RGS8, RIMS2, RIPK2, RNF14, ROR2, SEH1L, SERPINA10, SERPINB7, SERPINE2, SIAH2, SLC11A1, SLC67A1, SLC8A3, SLC9A1, SNAI2, SOD2, SOX15, SOX9, SPI1, SPN, SSB, STIL, TEX101, TIAM1, TNFRSF19, TRIM8, TRPV1, TSPY4, TSPY8, TUBA1C, TULP1, UBA52, VAMP8, VEGFA, VEGFC, VPS29, XPR1, YY1, ZDHHC2, ZDHHC6
Column: bt-30-1-98-supple2.xlsx-GO_BP-Unnamed_885

Genes (129): ACP3, ADAMTS20, AIMP1, ARHGAP25, ARRB1, ASTN1, ATAD2B, ATP6V0A4, BAX, BCKDHA, BTRC, C1QBP, CCL25, CCN3, CCNH, CD36, CD4, CDHR2, CDK5R2, COX4I2, CRPPA, CTDP1, CX3CL1, CXCL9, DCLRE1C, DDR2, DDX39B, DGAT2, DISP3, FADD, FEM1A, HERC5, JAM3, KLF11, KLF4, LDLRAD4, LGR5, LMO3, LPGAT1, LZTR1, MAP3K21, MAPK1, MAPKAPK3, MCFD2, MEF2D, MEIKIN, MET, MICAL1, MID1IP1, MME, MNAT1, MPL, MSX1, MT1HL1, MVD, MZT1, NEUROD2, NF2, NGFR, NLK, NPR3, NPY2R, NSD2, NT5E, NTN1, NUP153, OXT, PAK6, PCDHGB7, PCSK5, PDGFRA, PIK3CG, PIWIL2, PJA2, PLEKHA1, PMEPA1, PPIAL4G, PPP1R12A, PSMD2, PTGER4, PTPRC, RAB9B, RAE1, RASAL1, RENBP, RET, RNF26, RNF7, ROCK2, SCARF1, SCO2, SERPINE1, SERPINI1, SIX1, SLC12A2, SLC9A1, SLC9A2, SMARCB1, SMO, SOD3, SOX11, SOX12, SPTA1, SRC, SRF, SSR1, STX10, TCF21, TMEM107, TMEM63A, TMSB4X, TNFSF11, TNFSF13, TP53BP1, TRIL, TSNAXIP1, TSPY8, TTBK1, UBB, UNC93B1, VAPB, VEGFB, VPS28, VPS4B, WIPF3, WRAP73, WWOX, XPC, ZBTB7A
Column: bt-30-1-98-supple2.xlsx-GO_BP-Unnamed_886

Genes (130): AICDA, AREL1, ATF4, ATG3, BAG5, BCAS3, BMP2, BRCA1, C1S, CABP1, CAPRIN2, CASR, CASS4, CAV3, CCDC88C, CDC42, CDH1, CDK16, CEP85, CIAO3, COPZ2, CRIPTO, DEFB126, DHX58, EIF3CL, GLIS2, GPRC5B, HEATR1, HIRA, HSD17B8, HYAL2, HYAL3, IGSF9, IL23A, INPP5K, ISG15, ITGB1BP1, KDM3A, KNL1, LAMTOR1, LAMTOR3, LEF1, LZTS2, MAP3K14, MAP4K4, MAPK3, MAS1, MEIS1, MESP1, MFAP2, MMP3, MMP9, MOS, MPO, MSX2, MTDH, MYH9, MYOZ1, NARS1, NF1, NFATC4, NGFR, NKX2-1, NKX3-1, NKX3-2, NPY1R, NR4A3, NTHL1, NTSR1, OFD1, OR52P1, ORC1, P2RX1, PAK1, PAM, PAPSS2, PCDHGB6, PHACTR2, PIAS1, PIK3CA, PIK3R1, PJA2, PLCE1, PLXNA4, PNP, PPP1R9B, PSMB6, PSMF1, PYGB, PYROXD2, RAB7A, RBBP6, RBL2, RECK, REST, RFX3, SDC2, SGK1, SLC11A2, SLC30A10, SLC9A2, SLC9A3, SLC9A7, SLIT3, SMAD1, SMPD1, SOS1, SOX15, SP1, SRC, SRPK2, SSR2, TAF7L, TAOK3, TMPRSS3, TNF, TNFRSF18, TNFSF12, TRIP4, UBB, UBC, USP11, USP13, VAPA, VEGFC, WASL, WNT1, XCL1, XPO1, YWHAH
Column: bt-30-1-98-supple2.xlsx-GO_BP-Unnamed_887

Genes (127): ACY1, ADGRG1, ALOXE3, ATF4, ATP1B1, ATP6V0A4, ATRN, BAG4, BRAF, C2, CAMK2D, CARS2, CAT, CD36, CHMP4C, CPEB1, CUL4A, CX3CL1, CXCL12, DEPTOR, DUSP22, EAF2, EFTUD2, EIF2AK3, FBXL15, GALP, GPR174, GPR65, HIRA, IL17RB, INF2, KDM2B, KITLG, KLHL22, LRAT, LRRC49, LRRC7, MAX, MEIS2, MMP11, MMP8, MPV17, MRE11, MT3, MYADM, MYH10, NDRG4, NEDD4, NF2, NFE2L2, NMB, NME5, NPPA, NPY2R, NR1H4, NR4A2, NRCAM, NTSR1, NUCKS1, OR51G2, ORC2, P2RX3, PAPSS1, PCDHGB5, PCOLCE, PDE5A, PIAS4, PIK3CB, PIP, PIPOX, POM121, POU1F1, PPIAL4D, PPP2R3C, PRKCZ, PSMD3, PTPRG, PYGL, RAB13, RBM28, REG3A, RFPL1, RHEB, RSF1, RTN4IP1, RUNX2, SCPEP1, SELENOT, SERPINB12, SLC9A3, SLC9A5, SMAD2, SMARCA4, SNCA, SNPH, SNX3, SOCS3, SOCS5, SOX4, SP3, SPAST, SREBF1, SSR3, ST14, SULF2, SUMO3, TEK, TIGAR, TLR2, TLR8, TNFAIP6, TNFRSF11A, TNFSF9, TNIP2, TWIST1, UBA7, UBE2V2, UBR5, UNC13C, USP9X, VLDLR, VRK3, WNT2, WNT3A, XRCC1, ZC3H12A, ZFP36
Column: bt-30-1-98-supple2.xlsx-GO_BP-Unnamed_888

Genes (121): ACTG1, ACVR2B, ADGRE5, ASH1L, ATP1B3, ATP2B4, ATP6V0E1, BACH1, BAIAP2L1, BANK1, BCKDHB, BMP4, C3, CAPN3, CAV1, CCDC88C, CCNI2, CCNT1, CD6, CD8B, CDC42, CDC73, CRBN, CUL3, DDX60, DEF8, DNAJC27, EEF1E1, ELP3, ENY2, FKBPL, FOXL2, FSCN1, GBF1, GMFG, H2BC18, HAPLN2, HPS4, IL36R, IL38, IRS2, KDM2B, KLHL21, LOXL3, MAP3K13, MAP3K5, MAZ, MBD3L2B, MGARP, MIF, MMP14, MMP9, MRE11, MRPL24, MTNR1B, MYLK, MYOZ2, NAA15, NCBP1, NEFH, NFE2L2, NFKB1, NME1, NPY5R, NRGN, NUCKS1, OR51E2, ORC4, P2RX4, PAM, PAPPA, PCDHGB3, PDE2A, PDGFRB, PDYN, PIGQ, PIK3CD, PKD1, PLAC8, POU2AF1, PPM1D, PPP1R3G, PTPRM, PYGM, RAC1, RBP1, RGL3, RGS1, RIPK2, ROPN1L, SCARB2, SDC4, SEMA6A, SH3TC2, SHC1, SLC11A1, SLC9A5, SLIT2, SMAD4, SNCA, SNCB, SOX9, SRC, SREBF2, STAT1, STAT3, TERT, TLR10, TNFSF11, TNNC1, TXNDC17, UBAP1, UBASH3B, UBE2A, UCHL1, VTN, WNT5A, XRCC5, ZBTB16, ZC4H2, ZFP36L1
Column: bt-30-1-98-supple2.xlsx-GO_BP-Unnamed_889

Genes (125): AEN, AIDA, ARRB2, ASCL1, BET1L, BNIP3, BRCA1, CA2, CAMK2G, CAT, CAV2, CD38, CDC20, CDK5RAP1, CERS4, CHMP1A, CPLANE1, DERL3, EIF2AK4, EIF3A, EPS8L1, FADD, FAT4, FSCN1, GHRL, HOPX, HPDL, HSP90B1, IL18R1, IRS4, KLF4, LACRT, LMOD2, MAPK7, MAPKAPK2, MASTL, MC1R, MEN1, MLEC, MMP12, MOV10, MUL1, MVB12A, MYB, MYO1C, MYOM1, NCK1, NEFL, NFKBIA, NME2, NMT1, NPY5R, NR2E1, NRAS, NRL, NVL, OR4P4, ORC5, OTUB1, P2RX5, PAK5, PAX8, PCDHGB2, PDE3A, PEG3, PIK3R1, PKD2, PMPCB, POFUT3, POU2F1, PPP1R9B, PRKDC, PRKN, PSMB7, PSMD4, PTK2, PTPRO, RAC2, RBM23, RBP2, RDX, REG3A, RGS2, RHEX, RIF1, RNF114, RNF34, RUNX1, SAV1, SDCBP, SEC16B, SEC22B, SEMA3F, SHANK3, SLC10A1, SLC12A1, SLC22A6, SLC30A5, SMYD3, SNCA, SOX10, SOX4, SPAG9, SPATA9, SPI1, SRF, STAT1, STAT3, STX1A, TECR, TEX264, TFAP2B, TLR7, TNNT2, TP53INP2, TWF1, UBA52, UBE2B, UBE3C, UCN, USP9Y, VPS16, WNT1, WNT6, ZNF804A
Column: bt-30-1-98-supple2.xlsx-GO_BP-Unnamed_890

Genes (125): ABHD17C, ADAM9, ADIPOQ, ALX4, ANAPC1, ATP1A1, ATP6V1D, BAG5, BMP5, BOK, BRSK2, CA3, CAV1, CD14, CDA, CFC1, CHD1L, CHMP6, CPA4, DMRTC2, DNAJC27, DYSF, EDEM1, EFL1, FNBP1L, GPR65, HAP1, KAT2B, KBTBD8, LHX3, MAPK1, MAVS, MDK, MEAF6, MEOX1, MLH1, MNDA, MPL, MSN, MTPAP, MYD88, MYLK3, MYOC, NABP1, NGF, NLRX1, NOS2, NPEPPS, NQO2, NR2F2, NTF3, NTS, NUB1, NUCLEOLIN, OAT, OGT, OR4C15, OTUD7B, OVOL1, P2RX7, PAX2, PCDHGB1, PDE3B, PEA15, PGM2, PIN1, PLA2G1B, POTEE, POU2F2, PREX1, PRKACA, PRKDC, PRKN, PSMD5, PTGES, PTPRR, RAC3, RALGAPB, RBP3, RELA, RGS3, RIOX2, RNF10, ROR2, RPL23, RUNX1, SEMA3B, SEMA7A, SIX4, SKI, SKP1, SLC10A2, SLC12A2, SLIT2, SMAD5, SMOC2, SNRPA1, SORBS2, SORL1, SP1, SPATA16, SPIB, SRP9, SRPK2, SRY, STAT3, STIM1, STX3, TBC1D25, TLR8, TMF1, TNFRSF11A, TP63, TPM1, TRAF2, TRIM56, UAP1L1, UBB, UBE2D1, UGT8, WNT5A, WNT7A, WWOX, ZFYVE19, ZNF622
Column: bt-30-1-98-supple2.xlsx-GO_BP-Unnamed_891

Genes (125): ACHE, ACLY, ADTRP, AIMP2, AJUBA, ARHGEF2, ATP6V0B, BAG4, BIN2, BRCA1, C3AR1, CA9, CAMP, CAV3, CBR4, CCNT2, CD200, CD47, CDC27, CEACAM6, CEP85, CFC1B, CLRN1, CLSPN, DACT1, DNASE2B, EIF2AK4, ELL3, ENPP2, ERGIC2, F11R, F2RL3, FGF18, FOXP2, GADD45B, HDGFL2, HERPUD1, IFT20, ISLR2, KIF20B, KLF4, LDB1, LHX2, LRRC7, MAPK1, MAPK13, MAPK6, MARCO, MECP2, MEOX2, MFSD2A, MINPP1, MKS1, MST1, MT-CO3, MT1A, NEUROD1, NGFR, NKX3-1, NODAL, NPC1, NPLOC4, NTF4, NTSR1, OAZ1, OCRL, ORM1, P2RY1, PA2G4, PAWR, PCDHGA11, PCSK1, PDE4D, PINK1, PITPNA, PLPP1, POU3F1, PPP2CA, PPP3CA, PSMB8, PSMD10, PSMD7, PTPRS, RAB9A, RAF1, RBP4, RFPL1, RGS4, RHBDF2, RIMS3, RNF185, ROBO1, RUNX3, SEMA7A, SLC11A1, SLC12A3, SLC26A6, SMAD6, SOD1, SOX11, SOX9, SPI1, SSX1, ST6GAL1, ST8SIA1, STAT5B, STK3, STX4, SYT17, TEAD2, TGFB1, TMOD1, TNFRSF14, TNMD, TRAF3, TRIM21, TRRAP, TSSK1B, UBC, UBE2D2, VTCN1, WDR77, WNT7A, WNT7B, ZFP36L1
Column: bt-30-1-98-supple2.xlsx-GO_BP-Unnamed_892

Genes (126): AIFM2, ARHGEF7, ATP2B2, ATP2B4, ATP4B, ATP5F1D, ATP6V1E2, AXIN1, BAG3, BRCA2, CAPZA1, CCDC62, CELSR1, CHMP1B, CNTNAP1, COG7, COL20A1, CPEB4, CPPED1, CRIM1, CTDSP1, DALRD3, DLG5, FGF17, GPRC5A, GSDMD, HYAL2, IMMP2L, IRX3, IST1, KLHL22, LACRT, LIN28A, LSM10, MAPK11, MAPK3, MED12, MEF2A, MET, MME, MPO, MST1R, MT-ND1, MT1B, MYO1C, MYOCD, NBL1, NDUFA7, NEUROG1, NKX3-1, NMT2, NOD2, NOP2, NPM1, NQO2, NR1D1, NYAP2, OAZ2, OPN1LW, OR4A5, ORM2, P2RY4, PARD6A, PAX2, PCDHGA10, PCGF2, PDGFA, PDGFC, PDPK1, PEBP1, PEX14, PINK1, PITX2, PLCB2, PLEKHG2, POU3F2, PRAMEF11, PRKACB, PSMB9, PSRC1, PTCH2, RAB11A, RAB8B, RAD23A, RALA, RECQL5, RGS7, RNF4, ROBO2, SEMA4C, SIPA1, SLC12A1, SLC12A4, SLC39A10, SLC4A3, SLC8A1, SMAD7, SNCAIP, SOD2, SP100, SPAST, SPP1, SREBF1, STAT1, STAT3, STAT6, STC2, STK4, STX5, TAOK3, TGFB2, TMBIM1, TMEM204, TNNT1, TRAF6, TRIP4, TRIP6, UBE2A, UBE2D3, UBTF, USP34, VASP, WNK1, WNT10B, WNT7B, YTHDF2
Column: bt-30-1-98-supple2.xlsx-GO_BP-Unnamed_893

Genes (126): ADO, ANGPT4, ATIC, BAP1, BBS2, BHLHE41, BMF, BMP2, BMP4, BORCS8-MEF2B, C3AR1, CAPZA2, CD28, CD81, CDC34, CYP7B1, DARS2, DNAAF5, DNAJC5, ECSCR, FEZ2, FGF16, GPAM, GPR143, GPRC5B, HACD1, HAVCR2, HES7, HIP1R, HS6ST1, ITGA8, KDM4A, KLHL1, LPIN2, MACROH2A1, MAK, MAP2K1, MAP2K4, MAP3K6, MELTF, MMP8, MRC1, MT-ND2, MT1E, MT3, MYDGF, MYOC, NARS2, NCK1, NCOA1, NF1, NME1, NODAL, NOG, NOS2, NPFF, NTRK1, OCRL, OPHN1, OR4A16, P2RX4, P2RY6, PAFAH1B1, PAX4, PCDHGA9, PCSK5, PDGFB, PF4, PHLDA2, PIK3R3, PITX3, PLA2G6, PLCB3, POU3F3, PPP3CB, PRAMEF6, PRKACG, PRL, PSMB10, PSMD8, RAD23B, RALGAPA2, RAN, RDH5, RGS10, RIPK1, RIPK2, RNF112, RNF5, ROCK1, SCRN1, SEMA7A, SLA, SLC12A2, SLC13A1, SLC9A1, SLIT2, SOS1, SOST, SPINK1, SRC, SREBF2, SSTR5, STAT3, STIL, STK11, STYX, SUPT6H, TGFB3, TM7SF3, TNIP3, TNNT2, TP63, TUBGCP6, UBE2B, UBE2E1, UBE2J1, USP4, VCL, VEPH1, VNN1, VPS33A, WNT11, YBX1, ZDHHC3, ZFP36L2
Column: bt-30-1-98-supple2.xlsx-GO_BP-Unnamed_894

Genes (125): ABCC8, ACTN2, ADAM9, ADIPOQ, AKR1C3, ALKBH6, APOBEC3G, ATF3, ATP1A2, ATP5IF1, BAD, BLOC1S4, BMP7, BRAP, BRCA1, C4A, C5, CAB39, CACNA1S, CACNG7, CARD9, CBFB, CCNB3, CD74, CD80, CDC73, CIITA, CTDSPL2, CTNNBIP1, DIRAS3, DRG1, DSEL, DYNLL1, FBH1, FEZ1, FIS1, GAB2, GCM1, GOSR2, GPRASP3, HAUS4, HOMER2, IFIT1B, KCNK4, KDM2B, KDM4D, KLHL22, MAP2K6, MAPK9, MARK1, MCU, MEF2C, MMP9, MT-ND3, MT1F, MTCP1, NDN, NDRG4, NME2, NOP2, NOS3, NRP2, NSF, NTRK2, NUMBL, NUP153, ODC1, OPRD1, OR4A15, P2RX7, PCDHGA7, PCSK2, PCTP, PENK, PFDN5, PLA2G3, PLAG1, PLCG1, POU4F1, PRLR, PSMD9, PTN, QSOX1, RAB14, RANBP1, RAPGEF2, REEP2, REST, RGS12, RHEX, RNF144A, ROS1, SCD5, SEMA4A, SGPL1, SHCBP1, SHQ1, SKI, SLC12A3, SLC15A1, SOX1, SPINK2, SRD5A1, SRF, STAT6, STX4, SUPT6H, SYCP3, TARBP2, TGFBI, TNNT3, TSSK6, UBE2E1, UBE2G1, UBE2Z, UQCRB, VEGFA, WNK1, WNT16, WNT2B, XDH, ZC3H12A, ZCCHC3, ZFAND2A, ZFP36L1
Column: bt-30-1-98-supple2.xlsx-GO_BP-Unnamed_895

Genes (124): ABITRAM, ACVRL1, AP3D1, ARHGEF10, ATM, ATP8B1, BCL11A, BMPR1A, BRIP1, C4B, C5AR1, CASP1, CD86, CNOT12, CUZD1, CYRIB, EIF2AK4, ELOVL7, EZR, GHRL, GLRX2, HMGA2, HOMER1, INTS10, IQGAP1, IRS2, ITGB1BP1, KIF20B, LARGE1, LDB2, LIPF, LOXL3, LRP8, LRSAM1, MAEL, MAP2K1, MAP4K3, MARK3, MEF2D, MINK1, MITF, MLST8, MMP12, MMRN2, MT-ND4, MT1G, MTHFR, MUL1, MUS81, NCK1, NCOA1, NFE2L2, NONO, NOTCH1, NQO2, NRP1, NTRK3, NUCB1, NUMB, OGDH, OPRK1, OR10W1, OVOL2, P2RX1, PCDHGA4, PCDHGA6, PFDN5, PI4K2A, PINK1, PLAA, PLCG2, POU4F2, PPME1, PRNP, PSMC1, PSMD10, PSMD6, PSME1, PTPN6, RAP1GDS1, RBBP6, RBX1, RGS16, RGS8, RHO, RIMS2, RIPK2, RNF40, RNF6, RPL10A, RPS7, RSRC1, SERPINE1, SFRP1, SHANK3, SLC12A4, SLC15A2, SLC2A4, SOX2, SPINT1, SREBF1, SRI, SRY, STAT3, STXBP1, SUPT4H1, SYK, SYT7, TGFBR1, TNR, TRIAP1, TRIM67, UBAP1, UBE2G2, UBE2N, UVRAG, VAMP2, WNK2, WNK3, WNT9A, XRCC5, YJU2, ZBTB7B, ZSWIM5
Column: bt-30-1-98-supple2.xlsx-GO_BP-Unnamed_896

Genes (123): ACD, ACKR3, AJUBA, AKAP6, AKIRIN1, ANGEL2, ANXA8, ASCL1, ATG5, ATM, ATP5F1B, BRCA1, BTBD1, C1RL, C4BPA, CACTIN, CAD, CAMSAP3, CBFB, CCL3L3, CDC42, CFLAR, CUBN, EGLN1, FIS1, FNIP1, FOXP2, GALP, GJC2, GPR37L1, H2BC13, H3C7, HAND1, HDAC3, HPSE2, IL33, KATNAL1, KCNAB2, KEAP1, MEIS1, MMP14, MRM3, MT-ND5, MT1H, MUC1, MYO18B, NFE2L1, NFKB1, NHERF4, NMT1, NOS1, NOTCH3, NRARP, NUMA1, NUP155, OGG1, OPRL1, OSBPL2, P2RX7, PAK1, PARD3, PAX6, PCDHGA5, PCK1, PDE8A, PECAM1, PFKFB2, PGGT1B, PIAS1, PKMYT1, POLR3B, PRKAG2, PRL, PSME2, PXYLP1, RAP2A, RERE, RERG, RLBP1, ROR1, RREB1, SCPEP1, SFRP2, SIRPG, SLAMF7, SLC13A1, SLC16A1, SLC1A2, SLC45A3, SLC4A1, SLC4A4, SLIT3, SOCS1, SOX9, SPP2, SPTBN5, SREBF2, SSH3, STAT5B, STXBP2, SUPT5H, SV2A, TARM1, TBXT, TCL1A, TEX15, TGFBR2, TNFRSF11A, TOP2B, TPCN1, TSKS, TWIST1, UBE2H, UCN, ULK2, VAMP7, VASP, VIM, WNT9B, YES1, YPEL5, ZC3H12A, ZDHHC11B
Column: bt-30-1-98-supple2.xlsx-GO_BP-Unnamed_897

Genes (123): ACSF2, ACTN2, ADAM17, ADGRG1, AKTIP, ALS2, ANKRD13A, ARHGAP44, ATP6V0A4, ATP6V1G2, BCL6, BFAR, BMP7, BMPR2, BPIFB2, BST1, C4BPB, CAV1, CCK, CCN3, CCR2, CD200, CD80, CDC14B, CEMIP, CITED1, COL27A1, CUL7, DDO, ESRP2, FAM3A, GCC2, GCNT3, GTPBP3, H2BC15, HOOK1, HORMAD1, IKBKG, IL20, IL33, KDM6A, KMT2A, LGMN, LMOD3, LPGAT1, MEIS2, MT-ND6, MT1M, MUSK, NCF1, NDC1, NEDD4, NEDD9, NFE2L2, NFKBIA, NODAL, NOTCH1, NTN1, NTSR1, NUP88, OPA1, OPRM1, OR2AE1, P2RY6, PCDHGA4, PDE5A, PDPK1, PFKL, PHB1, PLCG1, POU4F3, PPM1F, PPP2R1A, PRAMEF7, PRCP, PRLH, PSMC2, PSMD11, RAC1, RAP2C, RASA1, RDX, RGN, RIOX1, ROCK1, ROCK2, RXRA, S1PR4, SEMA3E, SERPINB12, SFRP5, SLC15A1, SLC17A1, SLC1A3, SLC4A2, SNX9, SOCS1, SP100, SPOCK1, SREBF1, SRF, STAT1, STK26, SUV39H1, SYK, TAS2R13, TEX14, TGFBR3, TMEM135, TMEM38A, TPM1, TXNDC5, UBE2I, ULK4, UNC119, VBP1, VLDLR, WT1, ZBTB7B, ZC3HC1, ZFP36L2, ZIC5, ZNF16
Column: bt-30-1-98-supple2.xlsx-GO_BP-Unnamed_898

Genes (124): ABCE1, ALDH1A2, AMZ2, ANO7, ASCL2, ASS1, ATOH1, ATP1B1, ATP5F1A, ATRX, AURKA, BATF3, BRAF, C5, CARD18, CAV2, CCDC40, CD2, CD36, CD86, CDC14A, CDC40, CDK5R1, CEP135, CLIC5, CYB5R1, CYP4F2, DOCK8, EIF2AK3, ELOVL5, FGF18, G6PC3, GALR2, GPR143, H2BC14, HTRA1, IPO13, IRS2, KLF5, LIN28A, LMO4, MAP3K20, MAP3K4, MAS1, MINK1, MPL, MT1X, MTTP, MYB, MYCBPAP, NADK, NEO1, NFKB1, NONO, NOTCH2, NR4A3, NUP98, OR1D2, OR4F16, PAK2, PARD6A, PCDHGA3, PCK1, PCK2, PDCD1LG2, PDE4D, PDGFA, PFKM, PHF2, PNP, PPIAL4A, PRAMEF25, PROC, PSMC3, PSMD12, PTPRB, RELA, RELL1, RGN, RGP1, RPL5, RPRD1A, RSPO3, RYK, S1PR2, SCX, SHC1, SHC3, SLC15A2, SLC25A23, SLC2A4, SLC34A1, SLF2, SLPI, SNAI2, SNX3, SPARC, SRC, SRF, STAT3, SUMO1, TARS2, TBXT, TCF7L2, TEX12, TGM2, TMEM135, TRIM5, TRPC5, TRPV4, UBE2L3, USP14, UTY, VAMP7, VANGL2, VDAC2, WDR1, WEE1, WNT3A, XBP1, XYLB, YBX3, ZNF536, ZSWIM6
Column: bt-30-1-98-supple2.xlsx-GO_BP-Unnamed_899

Genes (121): ACO1, ACO2, AGPS, APLN, ATOH8, ATP1B2, AURKA, B3GNT7, BCL2, BMP4, CAV3, CBL, CCKBR, CCN3, CD38, CDK1, CDK10, CDKL5, CEMP1, CLSTN3, CPEB4, CYP7B1, DOCK7, DYNLT1, FEZF2, FGF17, FOSL1, FXYD1, FZD3, GAL, GFPT2, HAND2, INTS3, KLF4, LATS1, LRRC4C, MAP3K12, MAP3K5, MATK, MLLT3, MRE11, MST1R, MT2A, MUC5B, MVP, MX1, MYC, NAT10, NEUROD2, NF1, NOS3, NOX4, NPM1, NUAK2, NUP93, NVL, OAT, OR1F1, PAK3, PARD3, PBX1, PCDHGA2, PDCD5, PDGFB, PER2, PFN1, PFN2, PGLYRP1, PITX1, PLP1, PNPLA8, POU5F1, PPIAL4C, PRF1, PRLH, PSEN1, PSMC4, PSMD13, PTAFR, PTPRC, RAPGEF2, RARA, RIC8A, RIPK1, RORA, RPL11, RYR2, SBK2, SCARB1, SELENOT, SHANK3, SLC17A1, SLC18A3, SLC52A2, SMARCB1, SMARCD3, SPI1, SRI, SRSF6, SSTR1, STAT4, TAF1, TAL1, TEX11, THBS1, TRPC6, UBE2V2, UBR5, UPF1, USP10, USP42, VCL, VEGFA, VIL1, VPS35, WAC, WNK4, WNT3, XCL2, ZCCHC3, ZNF703
Column: bt-30-1-98-supple2.xlsx-GO_BP-Unnamed_900

Genes (119): ABTB1, ADIPOR1, AFDN, BCL11A, BMP7, C5AR1, CAB39, CAPRIN2, CAV2, CCKBR, CCNB2, CD34, CDKL5, CROCC, DISP1, EDEM2, FGF16, FUZ, FXYD3, GADD45B, GDF5, GMNN, GORASP1, H2BC21, IFT57, INO80, KNDC1, KRIT1, LRIG2, LRP8, LY6G6C, LY86, LZTS3, MEN1, MMRN2, MT2A, MT3, MX2, NF1, NF2, NKD1, NKX3-1, NME1, NOTCH1, NPPA, NPPC, NREP, OR2C1, OSBP, PAK1, PAWR, PCDHGA1, PCK2, PDCD2, PDGFRA, PFN2, PGF, PIGM, PIM3, PIR, PJVK, PLXNA1, PMEPA1, PNPT1, PPP1R1B, PRG2, PRKN, PROX1, PSME1, PTEN, PTGES, PTPRJ, RARB, RDX, RFPL1, RHEX, RNF17, RNF8, RORC, RPS7, S100A7, SCARB2, SHTN1, SLC19A1, SLC23A2, SLC25A22, SLC2A1, SLC34A1, SMAP1, SMO, SMU1, SOX17, SQSTM1, SRC, SSTR2, STAT5B, STC2, STK11, SYK, SYNGR3, TAF7, TBC1D25, TBX1, TERF2, THBS2, TNFSF14, TRAPPC4, TRIM21, TSPYL5, TTN, TWSG1, UBE3A, USP8, VEGFA, VRK1, VTN, WNK3, WNT5A, ZIC1
Column: bt-30-1-98-supple2.xlsx-GO_BP-Unnamed_901

Genes (124): ACTR3C, ADAM22, ASPA, ATP5F1E, ATP6V0A1, AURKA, AURKC, BAIAP3, BRCA1, C15orf62, C6, CAPN3, CCNE2, CCP110, CDC123, CDK13, CDK14, CPNE5, CRPPA, CXCR4, DEGS1, DIXDC1, DOCK10, DUSP22, DYNC2I1, ELP2, FZD3, FZR1, GHRL, GRHL2, HACD3, HGS, HMGA2, INO80B, IQGAP1, IST1, ITGA8, KCNK4, KLF5, MAPKAPK5, MBIP, MBP, MEOX1, MLLT6, MTHFD1, MUC1, MYBPC1, MYOC, NDUFA13, NFATC2, NFATC4, NKX6-1, NME2, NOTCH2, NPFF, NPPC, NPR1, NR1D1, NSD2, NUP133, OAZ1, OPN1SW, OR3A1, OR6N2, OTC, PAF1, PAK2, PARP9, PAX5, PCDHB15, PCNA, PDHX, PHB1, PLEK, POLR1B, PSMC5, PSMD6, PSME2, PTPRN2, RARG, RCN3, RELN, RGN, RNASE2, ROBO1, ROCK2, RPS27A, RPS27L, SALL2, SLC18A1, SLC20A1, SLC23A1, SLC2A4, SLIT2, SMARCC1, SMYD3, SNAI1, SNAI2, SSTR3, STAM, STAT6, STK11, SUMO1, TAC1, TBX2, TDRD1, TGFB1, THBS4, TIFAB, TNFSF9, TRAM2, TRIM27, TRIM67, TRIP11, TSPYL5, URI1, VEGFB, VPS4B, WAS, WNK2, WNT7A, ZIC3, ZNF160, ZPR1
Column: bt-30-1-98-supple2.xlsx-GO_BP-Unnamed_902

Genes (123): AARSD1, ABCC8, ACTL6A, ADAM17, ADGRB3, ALDH7A1, AP3D1, AREL1, ARTN, ATP5F1C, BLZF1, CASP4, CAST, CATSPERB, CCN3, CD244, CD36, CDK10, CHD7, CHRNA10, CITED1, CLOCK, CRTAC1, CUL7, CYP26B1, DDRGK1, DHFR, FGF19, FOXO4, FZD5, GAL, GAREM1, GCM1, H2BC9, HDAC7, HGS, IFT140, INAVA, INF2, INSIG2, KMO, LAMTOR3, LATS1, LHX2, LRRC24, MBTPS2, MEF2A, MEOX2, MTM1, MUC2, MYBPC2, NFE2L2, NFKB1, NME3, NNAT, NPR1, NPR3, NRP1, NUP155, OAZ2, OMP, OR6K2, PABPN1, PAK3, PCDHB14, PCM1, PDE8A, PDGFD, PGAP3, PGF, PHF1, PLK1, PLN, PLXNA2, PPARA, PPP1R12A, PRKAG2, PRL, PTEN, PTX3, RAB11A, RAB11FIP3, RAB29, RASL10B, RB1, RGMA, RGS4, RNASE3, ROCK1, RPE65, SALL1, SAT1, SFTPA1, SLC18A2, SLC20A2, SLC6A4, SLC9A1, SMARCB1, SPHK1, SRF, SSNA1, STYX, SUPT4H1, SVIL, TAL1, TBX4, TBX5, THRA, TNFSF10, TNFSF4, TRAT1, TSPO, TXNDC2, TYRO3, TYW1, UCHL1, VEGFC, WIPF1, WNT7B, WRN, WWC2, ZFP36L1, ZNF22
Column: bt-30-1-98-supple2.xlsx-GO_BP-Unnamed_903

Genes (122): ACTB, ADAM9, AKR7A2, ASH2L, ATP1A4, ATP6V0D1, B4GALT6, BAIAP3, BGN, BMI1, BMP6, BMP7, BST2, BTC, CA2, CAPRIN2, CAV3, CCNA2, CCR2, CD40, CDC20, CDK1, CELA2A, CEP192, CLEC4A, CLSTN3, CPNE6, DYNLL1, EIF4H, FAM20C, FXR1, FZD1, GBA2, GKAP1, GORASP1, GPHRA, GSKIP, IFT140, IMP3, ISG15, ITCH, KAT14, LEF1, MADD, MAGED1, MAP3K7, MAPKAPK3, MBD3, MEF2C, MET, MLXIPL, MMP8, MSR1, MTNR1B, MUC3A, MYBPC3, NAB2, NEURL1, NEUROG3, NGF, NLRP12, NMB, NME4, NPAS2, NPFF, NPR2, NPY5R, NR1H4, OPA1, OPHN1, OR2T7, OXCT1, OXT, PCDHB13, PECAM1, PGR, PIAS4, PIK3CA, PLCZ1, PLP2, PPARD, PRKAR1A, PRLR, PSEN1, PTH, PVR, RIPK2, RNASE6, RP2, RPP21, RXRA, S1PR5, SCARB1, SEC62, SEMA6D, SHANK1, SIGIRR, SLC18A3, SLC25A1, SMPD1, SNX9, SOCS1, SOD2, SRM, STAR, SUPT5H, SURF4, SYNGAP1, TBC1D23, TBL1X, TBX20, TBX6, THRB, TRIM11, UBB, UCHL3, UCHL5, VIL1, XBP1, XPA, YBX3, ZNF541
Column: bt-30-1-98-supple2.xlsx-GO_BP-Unnamed_904

Genes (123): ACP4, ACTL6A, ADAM17, AFAP1, AICDA, ASTL, ATF3, ATP1B1, ATP1B3, ATP6AP1, B4GALT5, BFSP1, BMP6, BMX, CALM1, CASP8, CAV1, CCNA1, CD40, CD81, CDC50A, CDCA3, CEACAM1, CFLAR, CIITA, COPS3, DRC9, DUSP26, FADD, FATE1, FZD9, IKBKE, IL33R, IRS2, KIF14, LITAF, MAP3K1, MAP3K13, MSMO1, MSX1, MTTP, MUC4, MYC, MZB1, NECTIN2, NKX3-1, NMNAT1, NMT1, NPC1, NPY2R, NRAS, ODAD2, OPRD1, OR2L5, OXA1L, OXTR, P2RY1, PCBP2, PCDHB12, PCGF2, PDGFA, PDXP, PHEX, PIK3CB, PLXNB1, PML, PPARG, PRKCA, PRKN, PRM1, PSMC6, PSMG1, QRSL1, RETN, RGS9, RNASEL, RNF14, RPA2, SART1, SEMA4G, SFTPA2, SH3GLB1, SHH, SHOC2, SIDT2, SLC20A1, SLC22A1, SLC25A12, SLC25A32, SLC35B3, SLC8A1, SLK, SNAI2, SNCA, SNX9, SOS1, STAT1, SUPT6H, SYT17, TAL1, TBC1D24, TBX2, TBXA2R, TBXT, THY1, TMEM259, TNKS, TP53, TRIM21, TRIM33, TRIM46, TRPV4, UBE2J1, UCHL1, UFD1, VAMP7, VTN, WASL, WNT10B, XK, XPC, YJU2B, ZEB2
Column: bt-30-1-98-supple2.xlsx-GO_BP-Unnamed_905

Genes (119): ACTN2, ADIPOQ, ADIPOR1, AIFM1, ANAPC5, ANKFY1, ARRDC4, ATP1B2, ATP6V0C, ATP7A, BCL6, BCR, BECN1, BTC, BTK, CALR, CARD14, CASP2, CCNB1, CD38, CD4, CEACAM1, CUL5, DHFR, DNAJA3, FOXP3, HAUS2, HDAC3, IL36R, KDM4A, KIAA0319, KIF20B, KLF3, LHX8, MAP3K3, MED1, MFF, MITF, MSX2, MUC2, MUC5AC, MYH11, NAP1L2, NCOR1, NDST3, NKD1, NKX6-1, NLRC5, NMT1, NNMT, NPM1, NPY5R, NR4A3, NTF3, OPRK1, OR2G3, P2RY1, P2RY6, PARN, PCDHB11, PCNA, PDGFB, PEA15, PIK3CG, PLXNB3, PRKCA, PRKCD, PRKRA, PRM2, PSMD1, PTK2, PYGB, RAB8B, RBM41, RBP4, RDH16, RIPOR2, RIPPLY3, RNF4, RUVBL1, SC5D, SCGB1A1, SCO1, SHOX2, SLC20A2, SLC22A4, SLC35H1, SLC8A2, SLC8A3, SMARCB1, SNTA1, SOX4, SPTBN4, SSTR1, STAT3, SUMO3, TAF1, TAF9B, TBX3, TBX6, TBXT, TIE1, TPR, TRPA1, TWSG1, TXK, UGT8, UNC5C, UNC93B1, USP15, WAS, WNT3A, XPA, XRCC1, YWHAH, ZC3H12A, ZFAND5, ZFYVE16, ZMYND15
Column: bt-30-1-98-supple2.xlsx-GO_BP-Unnamed_906

Genes (120): ACVR1B, AGTRAP, ANAPC7, ANKRD7, ASCL1, ASPA, ATG13, ATP6V0E1, BCL2, BCL2L12, BHMT, BMP2, BRINP2, BTN1A1, C7, CAV2, CBFA2T3, CCL11, CCND2, CD4, CDC23, CDC27, CELSR1, CHRD, COL14A1, CTDSPL2, DDR1, DEFB126, DERL3, DNAAF2, ENPP1, EXOSC10, EXOSC3, FGF18, FGF23, FUZ, FXYD7, H2BC17, HDAC4, HNF1B, HPS4, HSP90B1, IL26, IQGAP1, KIDINS220, KSR1, LMO4, LRAT, LRIG2, MAP3K4, MAPKAP1, MMP12, MT3, MUC4, MUC6, MYO1C, NBN, NCOR2, NKX2-1, NKX6-1, NNAT, NOS1, NPY5R, NTF3, NTRK1, NUP93, OPRL1, OR2G2, P2RY2, P4HA1, PARP6, PAX6, PCDHB10, PDGFRA, PIN1, PLAA, PMP22, PPP3CA, PPT2, PRELID3B, PRKCB, PSMD2, PYGL, RDH11, RHBDD1, RNF135, RNF4, RNF5, RPS3, RRN3, SCD, SERPINE2, SLC22A1, SLC22A5, SLC8A1, SLC9A1, SMURF2, SNCA, SOX9, SPRN, SRSF9, ST8SIA2, STAT5A, STC2, SUMO2, SYK, TAF1, TAF6, TAF7, TBX15, TM7SF3, TRAPPC12, USP4, VPS4B, WNT3, XPC, XRCC3, ZBTB7A, ZC3H12A, ZFP36L1
Column: bt-30-1-98-supple2.xlsx-GO_BP-Unnamed_907

Genes (119): AIMP1, ARHGAP31, ASAP1, ATF1, ATP1B3, ATP5PB, ATP7A, BHLHE40, BMP7, BTRC, CALML5, CARD11, CASP3, CCND3, CCNE1, CCNQ, CEACAM1, CUBN, FAM20C, FSCN1, FXYD6, HM13, HS6ST1, HSD17B6, HVCN1, IL23A, IQGAP1, KMT2A, KRT75, LARP6, LDLRAD4, LRP8, MAGI2, MAP3K5, MED28, METTL3, MICAL2, MMP14, MSH2, MUC6, MUC7, MYB, NCK1, NCOA1, NDEL1, NDRG4, NELFE, NIBAN2, NKX1-1, NMB, NOS2, NTF3, NTN1, NTRK1, NTRK2, OPRM1, OR2C3, P2RY4, P4HB, PAK1, PAX8, PCDHB9, PCID2, PCNA, PCYOX1, PIEZO1, PIN1, PKD1, PNPT1, PPP2R1A, PRKCE, PRRX1, PSMD3, PTGES, PTPN9, RASSF5, REL, RHOT2, RNF185, RNF6, ROCK1, RPS6KA1, SAFB2, SBDS, SDC1, SLC22A3, SLC8A3, SLN, SNCA, SOCS1, SOCS2, SORL1, SOX11, SPC25, SPCS2, STAR, STAT5B, SUFU, SYT1, TAF2, TAL1, TARBP2, TBX3, TEC, TIGAR, TLR3, TNFSF11, TRAPPC1, TRIM56, TSC1, TYRO3, UBR5, ULK2, UPK3A, USP1, USP3, WNT5A, XRCC5, ZBTB7B
Column: bt-30-1-98-supple2.xlsx-GO_BP-Unnamed_908

Genes (120): ACOD1, ACP5, ADA2, ADAMTS12, AKR1C3, AOC3, ASCL2, ATG10, ATM, ATP5IF1, AURKB, AXL, BCAN, BIRC7, BNIP3, BTG2, CALHM2, CALY, CD1D, CDC34, CLRN1, CTNNBIP1, CUL1, DYNC1LI1, ENPP3, F11R, FIG4, FXYD5, FZD5, GAL, GBF1, GGH, HGS, HIKESHI, HNF1B, HPSE2, HTRA1, HYAL2, INSIG2, ITCH, ITGB1BP1, MAP1S, MAP3K14, MAP4K4, MBIP, MEN1, MNAT1, MST1, MVK, MYC, NAP1L1, NODAL, NOS3, NQO2, NR1D1, NR2E1, NRP1, NTF4, NTRK2, NTRK3, NUMB, OR5V1, P2RY6, PCDHB8, PCGF2, PDE2A, PDGFD, PINK1, PKD1, PKD2, PLEKHM1, PRKCG, PRRX1, PSMD4, PTPN11, RAPGEF2, RCC1L, RECK, RELB, RP1, RPS6KA3, RRM2B, SCP2, SDC4, SEC16B, SEH1L, SELENOK, SERINC1, SERPINA7, SF1, SIX1, SIX6, SLC12A2, SLC22A2, SLC9A1, SMURF1, SNAP25, SNTA1, SOX4, SP1, STAT1, STAT6, SYT4, TAF4, TBX3, TCAP, TCF15, TFRC, TNFSF10, TOMM20, TRIM44, TSC2, UBE2J1, USP6NL, VCP, WDR18, WDR33, WNT3A, WNT7A, ZKSCAN3
Column: bt-30-1-98-supple2.xlsx-GO_BP-Unnamed_909

Genes (122): ACSBG2, ADAMTS9, AKAP6, AKR1C3, ATP6V1D, BBS7, BCR, BNIP3L, BTG1, C21orf91, CAMP, CCL19, CCNE1, CD14, CD74, CFLAR, CHMP5, CLOCK, CORO1B, CUTC, CXCR4, DPF2, DYNLL1, EIF4A3, EPCAM, EZR, FARP2, FIS1, FOSL1, FXYD4, HAP1, ING4, IRAK4, IRX3, ITCH, LAMTOR3, MET, MLLT3, MOV10, MSX2, MTDH, MUL1, MX1, MYCL, MYO5A, NAP1L2, NCBP3, NDUFS4, NMT1, NOS3, NOTCH1, NTRK1, NTRK3, NUP58, OR1D2, OR2B2, P2RY11, PALM, PCBP3, PCDHB7, PDGFRB, PDPK1, PF4, PIGS, PKD2, PLA2G1B, PLA2G3, PRDM1, PRKCD, PSAP, PSMD5, PTPRA, RAB3A, RBX1, RGPD8, RIPK1, RIPK2, RLIG1, RNASE7, RNF111, RNH1, ROR2, RPTOR, RTKN, SAPCD2, SDC2, SDF4, SELENOS, SEMA3E, SKIC8, SKIL, SKP2, SLC22A4, SLC9A2, SNAI2, SNCA, SOCS2, SOX4, SP100, SPAG9, SPI1, SPIRE2, SPRY4, STAT2, STC1, STRADA, TAC1, TACSTD2, TAF4B, TBX6, TCF3, TFAP2D, TGFB1, THOC5, TNF, TNK1, TRIAP1, TYROBP, VASP, WASHC5, WNT11, ZNF207
Column: bt-30-1-98-supple2.xlsx-GO_BP-Unnamed_910

Genes (119): ALDH4A1, ATP5PO, BMP2, BOK, C8A, CALCA, CAMLG, CAPN2, CCL21, CCN3, CCNB2, CCNF, CD19, CD40, CDC20, CDH1, CDK1, CFLAR, CFP, CNOT3, CRADD, CYP26B1, DAPL1, DCAF1, DDR2, DNALI1, DTL, EIF2AK4, F2RL3, FADD, FCHSD2, FGF23, FKBPL, GAL, GMNN, GTSE1, HAVCR2, HDAC9, IRS2, IRX1, KAT2B, KITLG, MAP3K12, MCM8, MIDN, MLLT6, MRNIP, MTM1, MUC16, MX2, MYF5, MYO5B, NAF1, NAP1L3, NEDD9, NLK, NME5, NODAL, NOTCH1, NOX4, NTRK2, NXF2B, OR12D3, OR1F1, OR8U8, PDE5A, PICALM, PKN1, PKP2, PLA2G2A, PNPT1, POLE3, PRCC, PRKCE, PRKN, PRKRA, PRKX, PSMD7, PTAFR, PTPRD, REST, ROCK1, ROCK2, ROR1, RPS3, RSU1, RTRAF, RWDD1, SDC4, SEMA3B, SLAMF1, SLC19A3, SLC22A5, SLC9A3, SMPD2, SNTA1, SPARC, SPI1, SPINK1, SRGAP1, STAT3, STX4, TADA2A, TAF7, TBX20, TCF21, TCF7, TET2, TGFB2, TNFAIP2, TOMM20, TREM2, UBA6, USP26, VCL, VIM, XBP1, ZNF580, ZNF622
Column: bt-30-1-98-supple2.xlsx-GO_BP-Unnamed_911

Genes (119): ACTL6A, AHI1, ARHGAP44, ARRB1, ARTN, ASH1L, BMP3, BNIP3, BRSK2, CADPS2, CALB1, CARS1, CASS4, CBLN1, CCN3, CD81, CDK1, CDK5R1, CDK5RAP1, CHRAC1, CITED1, CLDN18, DNLZ, EIF5A2, FOXO4, FXYD2, GDF5, GHRL, GPR173, IKBKG, IRS2, JKAMP, KCNE2, KCTD10, KDM2B, KIAA0753, KLF5, LACRT, LARS1, LDLRAD4, LEF1, LRRK1, MANF, MID1, MIS12, MKKS, MOB1B, MTNR1B, MTSS1, MYD88, MYF6, MYOC, NAF1, NAP1L4, NDFIP1, NEK1, NOP10, NOS1, NOTCH4, NTRK3, OR2C1, OR8U9, PAH, PAX6, PCDHB6, PCNT, PDE3A, PERP, PFKFB2, PINK1, PLA2G5, PLAT, PLLP, PPP2R5B, PRDM2, PRKCG, PROM1, PSMD8, PTBP1, PTPRF, RAB11A, RAB4B, RAB6A, RHOBTB1, RIOK3, RNF14, ROR2, RPL3, RPS27L, RTKN, RYR2, SAPCD2, SCARB2, SDC1, SDCBP, SLC44A4, SLC9A5, SLN, SMC1A, SPAST, SPG7, SPI1, SPINK1, SPINK2, STAT4, STK40, SULT1A3, TAL1, TBC1D14, TCF7L2, TCOF1, TGFBR2, TJP2, TNFAIP3, TRIM27, UBA52, URI1, VDR, VIP
Column: bt-30-1-98-supple2.xlsx-GO_BP-Unnamed_912

Genes (120): ALDH1A2, ANAPC11, ARHGEF5, ARHGEF7, ATF4, ATP2B4, BANF1, BCAS3, BDNF, BHLHE41, BRPF1, BRSK2, BTG1, CACNA1C, CAMK1D, CASP8, CBL, CCNG1, CD2, CD38, CDC5L, CENPM, CHST2, CLIP1, COL18A1, CUL7, CYB5R4, ELOVL3, EPX, ERRFI1, F11R, FASTKD4, FKBP6, FZD4, HERC5, HMGA2, IFITM1, JRKL, MAD2L1, MAP3K6, MAPKAPK2, MCU, METRN, MIF, MMP8, MSN, MYB, MZB1, NASP, NCOR1, NEK3, NMD3, NOTCH1, NPHS1, NRCAM, NTSR1, OR3A1, OR9G9, PAG1, PAK5, PBK, PCDHB4, PDE3B, PFKL, PLAUR, PLCB2, PNP, PNPLA8, PNPT1, PPP1R11, PPP3CA, PSG1, PTEN, PTPRG, RAB27A, RAB9A, RFX4, RGS9, RIPK1, RNF10, RPL4, RTN4R, RUNX2, SAGE1, SDC2, SDF2, SERPINC1, SLC11A1, SLCO1C1, SNAP25, SOD1, SPI1, SPINT1, SPRTN, SRC, SRI, STAT5A, STYXL1, TAF9, TBKBP1, TCP1, TCTA, THBS1, TNMD, TNNI3, TOMM70, TUBD1, TXN, UBB, USP9X, VAMP2, VEGFA, VLDLR, VTA1, WDR35, WNK1, WNT4, WWOX, ZEB1, ZFHX3
Column: bt-30-1-98-supple2.xlsx-GO_BP-Unnamed_913

Genes (121): ACTN2, ACTN4, ADAM15, ANKRD49, ARNT2, ATP7B, B4GALT2, BAG5, BECN1, BMP4, BRCA1, BUB1, C3, CALM3, CALY, CASP3, CBR1, CCRL2, CD3D, CDK16, CLDN18, CRBN, CRIPTO, ELAC1, ENPP1, FASTKD3, FAT4, FN3K, GCFC2, GET4, GPR143, H2BC12, HGS, IQGAP1, IST1, ITGB1BP1, ITM2B, KIF14, LACRT, LHX8, MAP3K9, MAPKAPK2, MFRP, MSX1, MYC, MYO1C, MYOC, NCBP1, NCOR2, NDUFA13, NF1, NHERF1, NLGN3, NOTCH2, NPC1, NPPA, NR1I2, NR4A2, NRDC, NUBP1, ODC1, PAM, PAN2, PARD6A, PCDHB3, PDE4B, PDP2, PFKM, PLCB3, POM121, PPP3CB, PRKCH, PRKCQ, PRR5L, PSG2, PSMD9, PTGDR, PTPRK, RAB5C, RGPD6, RGS2, RHBDD1, RNF123, RPL5, RTEL1, RTN4, S100A8, SDC4, SECISBP2, SERPINF2, SLC12A1, SMAD3, SNCA, SOD3, SORT1, SOX18, SPMIP6, SPOP, SPP2, SPTA1, SRI, STAC, STAT5B, SYT7, TAL1, TBXT, TDG, TEK, THBS4, TMEM135, TP63, TUBE1, UBC, USP7, USP9Y, VHL, VNN1, VPS54, WFS1, ZEB2, ZP3
Column: bt-30-1-98-supple2.xlsx-GO_BP-Unnamed_914

Paper: PMC8724844 (part 123 of 138)
